Paper: PMC6492017
Gene lists read by software from the paper's tables and supplementary files (Rummagene). Names were converted to human gene symbols, whatever the organism studied; row order is not kept.

Column: HED-41-993.nxml--Gene
Genes (12): AKAP17A, DDX3Y, EIF1AY, KDM5D, NLGN4Y, RPS4Y1, SRY, TBL1Y, TMSB4Y, USP9Y, UTY, ZFY
